Paper: PMC6257670
Source: Rummagene, which extracts columns of genes from supplementary tables. Genes are given as human symbols even where the study used another organism, and not in the table's order.

Column: molecules-15-05742.nxml--Clone_ID
Caption: other independent clones. The RNA sequences of the major groups (C1–C9) are shown in **Table 1**  Sequences of the SPC aptamers (C1–C9) and their truncated variants. Lower case letters indicate nucleotides derived from the fixed sequences. The conserved hairpin motif is underlinedC1C2C3C4C5C6C7C8C9m009m010m011m012
Genes (7): C2, C3, C4A, C5, C6, C7, C9
